Source: Rummagene, which extracts columns of genes from supplementary tables. Genes are given as human symbols even where the study used another organism, and not in the table's order.

Genes (21): RHOA, LRP1B, PIK3CA, SMAD4, KMT2C, ARID2, TRIM49C, CTNNB1, APC, TP53, CDKN2A, PTEN, ERBB2, ARID1A, CDH11, DCSTAMP, KRAS, ERBB3, KMT2D, BCOR, CDH10
Column: diagnostics-13-02291.pdf-1-Gene_Symbol; diagnostics-13-02291.pdf-2-Gene_Symbol

Paper: PMC10340236
